Paper: PMC12361566
Source: Rummagene, which extracts columns of genes from supplementary tables. Genes are given as human symbols even where the study used another organism, and not in the table's order.

Column: 41598_2025_16218_MOESM2_ESM.xlsx-overlap-Supplemetary_Table_S1_Overlap_Between_LM22_Signature_Genes_and_NanoString_PanCancer_Immune_Profiling_Panel
Genes (167): CCL22 SIGLEC1 CD1C FCER1A CD37 KLRF1 CCR5 CCR7 GZMH CTSG CR2 CCL23 SLAMF1 TNFRSF11A CCL5 LCK CD209 CXCL11 IL2RA CXCR1 ITK TNFRSF13B PRG2 ICOS IDO1 CCR6 CD38 FCGR2B LTA CD3G BLK MEFV TNFRSF4 FPR2 CCL20 CD40 LTB CD2 GZMK CD80 TPSAB1 LY9 CTLA4 BST1 CD40LG CD86 KIR3DL2 LY86 S100A12 IL21 TREM2 CXCL5 TNFRSF10C LILRA4 FCER2 CD22 TXK LILRB2 CXCR2 FLT3LG GNLY CD247 PDCD1 CD160 CD19 CSF2 GZMA GZMB IRF8 CCL13 ZAP70 CMA1 CD27 CD4 CD6 TCF7 CXCL3 CD1D CD3E CD79A CCL14 ETS1 CCL19 CCL18 LAG3 CREB5 NLRP3 NOD2 CXCR5 CD7 CCL17 PDCD1LG2 LAIR2 CD8A MAP4K2 LAMP3 IL7 CD5 TLR7 PRF1 CD28 IL3 CD1A GZMM CD180 CSF3R IL12RB2 CD33 CLEC4A CD96 IFNG CTSW TREM1 FOXP3 SELL KLRD1 IL1B TNFSF14 HCK TLR2 CD1E EBI3 CD3D SOCS1 KLRG1 TBX21 CSF1 IL18RAP HLA-DQA1 IL2RB IL4R IL4 KLRK1 KLRB1 CLEC7A CCL4 CEACAM8 CD68 IL26 CD70 C3AR1 TNFRSF17 CD244 IL7R CXCL13 CD79B IL33R CXCL10 EGR2 CD8B SMPD3 CXCR6 CCR2 SH2D1A CXCL9 CFP TLR8 CCL7 MARCO OSM CCL8 IL18R1 MS4A1 HLA-DOB DPP4 MS4A2 ELANE

Column: 41598_2025_16218_MOESM3_ESM.xlsx-Table_S2-Supplementary_Table_S2_Immunohistochemistry_staining_protocols
Genes (5): MIF MRC1 LILRB3 CD163 CD68

Column: 41598_2025_16218_MOESM4_ESM.xlsx-Table_S3-Supplementary_Table_S3_Gene_expression_analysis_of_diagnostic_T-CHL_and_nT-CHL_lymphoma_samples
Genes (646): CARD11 TNFRSF14 CFP BCL2L1 C1QBP IL21R C9 IL3RA TNFRSF12A TAB1 CCL17 HLA-DPA1 SERPING1 MAPK11 CDKN1A LYN REPS1 ITGB1 TNFSF14 ATG12 CTSH C1QA CD40 CD37 IGLL1 IL13 GNLY CXCL2 CD38 PSMB7 IL13RA1 CCRL2 PDCD1LG2 PLAU TNFSF13 GATA3 EBI3 ECSIT FUT7 LAMP3 OAS3 CCL4 NFATC3 PIK3CG CR2 KIR3DL2 ITGAE SBNO2 GZMA CCL14 HLA-E VEGFA HMGB1 IL22RA1 TLR6 ALCAM CCL22 MAVS IL23A A2M GZMH COL3A1 SIGIRR MASP1 KLRF1 KLRK1 SMAD2 CCR2 ITCH HLA-G CASP1 TLR5 TNFSF8 TOLLIP MAP3K1 RORA IFIH1 PIN1 ENTPD1 MICA TRAF2 LTA CXCR1 LILRA4 IRAK1 PVR GZMK TNFRSF4 CREB1 TTK NCF4 TFRC SPA17 TNFRSF13B ITGAX LAMP1 ST6GAL1 ARG2 CLEC7A MIF AKT3 IL21 CCL5 ITGAL EGR1 BMI1 PLAUR MME LTK POLR1G OSM TNFRSF10B CT45A1 IFNA7 KLRG1 TAL1 IL12RB2 ITGA2 HLA-DRB3 TAP1 CD79A IL27 ICAM4 ELANE CSF1 TNFSF13B YTHDF2 IGF1R SELL FCER1G CSF1R CSF2 SAA1 DUSP6 TYK2 CD1D DUSP4 BCL10 IKBKE ANP32B TNFRSF1A C1QB PLA2G1B SPINK5 AXL FADD ITGB4 IL12A CDH5 IL6ST SLAMF7 TLR8 IL26 CD80 MAGEA3 TXNIP ITGA5 HLA-DRA CD3D HLA-A CXCL6 CCL3L1 POU2AF1 TLR3 TIGIT ICOSLG LILRA5 MUC1 CD163 PPARG TAPBP CCL18 CD244 MCAM CD84 DMBT1 MICB TNFRSF1B CTSS CXCL12 LILRA1 ICOS TMEFF2 ILF3 MFGE8 CSF2RB PASD1 CD47 PTPRC TFE3 AMBP IRF4 TBK1 PRF1 HAMP INPP5D SIGLEC1 IL15RA ELK1 CXCL3 FLT3LG TNFSF12 STAT6 IL11RA CD22 IL16 GAGE1 PDGFC IL6 TNFRSF17 C2 NUP107 SLC11A1 PSMB10 IL18 JAM3 ABCB1 C8G CD63 IL18R1 CD276 IRAK4 CASP3 MEF2C CD14 STAT5B C6 LRP1 POU2F2 MST1R TLR2 TCF7 LCP1 CKLF CD8A IRAK2 STAT1 CHIT1 TREM2 IL1RN CD79B HRAS C5 NOTCH1 MASP2 CXCL10 FCGR2B IL33R SLAMF6 CFI CD33 SH2D1A EWSR1 ICAM3 JAK1 BTLA S100A7 BAX CCL23 PLA2G6 IL10RA C4B GZMB ICAM2 TBX21 BID IFNL1 CD164 RUNX1 CD160 BIRC5 IL34 LCN2 IKBKG LTBR TXK MARCO CX3CR1 SOCS1 NOD2 RPS6 ANXA1 HCK SH2D1B CCR7 FAS CD6 NFATC4 CFB RIPK2 DPP4 IRF8 BST2 MYD88 TICAM2 ATG16L1 PDCD1 IL7R STAT2 ATF1 CXCL16 NCR1 ISG15 MS4A2 LILRB1 CD19 CCL2 BCL6 CD81 CD1C IL12RB1 CD40LG MAP3K7 CCR6 REL CARD9 CD34 MAF IL4 PRG2 THY1 HLA-C CD48 MAGEC2 CD58 CXCR2 ETS1 NCAM1 CXCR3 HLA-DRB4 FOS LIF PRKCD IDO1 CD68 NFKBIA ATG7 CXCL8 CCL20 NFKB1 IFIT2 CXCL14 IL1RAP RIGI IL1R2 CXCL5 SELE BAGE ATF2 FCER1A ITGA4 FYN SMPD3 KLRC1 CD5 TNFRSF9 CD9 CXCR5 NLRC5 NFATC2 CHUK PSMD7 NRP1 CMA1 KLRD1 TARP CXCL9 CXCL13 IL13RA2 TNFSF15 PNMA1 MSR1 CD7 CYBB IL6R CD209 FCGR1A ITGA1 TNFSF11 ZAP70 CD8B NOD1 IL2RA IL15 TAP2 ABL1 GPI SLAMF1 HAVCR2 LY9 CXCR4 CCR1 CCL24 CD274 LILRB3 RELB IFNAR1 CSF3R FCER2 IFI16 JAK2 LAIR2 BLNK C3 PSMB8 IL32 IRF1 APP SPP1 GTF3C1 MR1 IFNGR1 FCGR2A CD59 MAGEB2 DOCK9 CXCR6 VCAM1 CD3G THBD MAP2K4 S100A8 MX1 JAML LAMP2 CD24 TLR4 HLA-DMB STAT3 BLK C1R CXCL11 C1S JAK3 ATG10 CCR5 CCL13 LBP IFI35 ITGB3 TGFB1 CMKLR1 CDH1 ICAM1 APOE ITGAM ITGB2 CYFIP2 IL22RA2 KLRB1 ITGA6 BCL2 CEBPB PAX5 LCK TPSAB1 MAPKAPK2 MAP3K5 LGALS3 CR1 CD3E ISG20 CD200 CTLA4 CTSW GZMM RUNX3 TRAF6 CD1E PDGFRB IL10 NT5E TNF BTK CYLD CTCFL CCL19 IL18RAP CD70 PSEN1 EPCAM IL4R CXCL1 HSD11B1 STAT4 TLR9 EGR2 CCND3 IRF5 UBC NFATC1 TNFRSF13C TNFRSF18 CREB5 TP53 KIT MAPK3 EP300 MAP4K2 IFNG IRF3 CCL21 XCL2 IKBKB SMAD3 S100A12 C3AR1 LY96 MAPK14 IFIT1 TIRAP FN1 IL3 PRAME LTB CD27 ATG5 HLA-DPB1 CLEC6A CASP8 CCL3 IFITM1 ATM F13A1 IL24 NLRP3 C7 CX3CL1 IL2RB TRAF3 PRKCE SH2B2 ZNF205 KIR3DL3 FCGR3A XCR1 CD44 CCR4 LRRN3 CD83 CD2 SPN PYCARD CD180 AIRE FEZ1 CLEC4C CD36 HLA-DOB SELPLG USP9Y CTSG CD247 IL17RA TREM1 CD96 KLRC2 MAPK1 MEFV MAP2K1 PSEN2 HLA-DQB1 CD4 ENG CD1A TFEB CD99 CEACAM8 SYCP1 PECAM1 ADORA2A COLEC12 CD55 MERTK BATF IRF2 MAPK8 TNFRSF8 IFITM2 FPR2 SEMG1 TNFRSF11A TLR10 TNFAIP3 TNFRSF10C VEGFC CD86 THBS1 IFI27 CCL11 IL2RG MS4A1 SYK NFKB2 RRAD RELA IL1B CCL26 TGFB2 CEACAM1 TPTE CDK1 CTSL CLEC4A IL7 CREBBP HLA-DMA CD28 TNFRSF11B FLT3 CCL7 TANK LAG3 HLA-DQA1 IL1R1 LY86 EOMES TNFSF10 TLR1 ITK PIK3CD CD74 CFD CCL8 IGF2R CD53 TNFSF4 IRF7 TLR7 LTF PSMB9 PTGS2 S100B TICAM1 MAP2K2 AICDA CD46 MRC1 IFNAR2 BST1 HLA-B FOXP3 CTAGE1 LILRB2 MAGEC1 ADA
